Gene lists read by software from the paper's tables and supplementary files (Rummagene). Names were converted to human gene symbols, whatever the organism studied; row order is not kept.

Genes (9): EMC1, EMC2, EMC3, EMC4, EMC6, EMC7, EMC8, EMC9, MMGT1
Column: Table_1.DOCX-4-Unnamed_0
Caption: Click here for additional data file

Paper: PMC9623004
